Gene lists read by software from the paper's tables and supplementary files (Rummagene). Names were converted to human gene symbols, whatever the organism studied; row order is not kept.

Genes (38): ARRDC3 NDUFAB1 NDUFC1 NDUFS8 NDUFA1 NDUFA11 EDN1 ASB1 ATP5F1A UQCRQ ATP5PD CYB561D1 ATP5MC1 ATP5PB NDUFV1 SDHC HSPA1B ATP5MF NDUFB10 COX4I1 COX5B NDUFA10 NDUFS6 NDUFB7 NDUFA8 NDUFC2 COX6A2 NDUFS4 NDUFB8 NDUFA6 NDUFB9 COX6C NDUFS2 ATP5MG NDUFA3 NDUFB6 UQCR11 ATP5F1C
Column: 13287_2021_Article_2366.nxml--Symbol
Caption: destruction of mitochondria or even the cell. We have shown iMSC-CdM protected HUVECs from H**2**  List of the genes up- or downregulated (>2 fold) in the iMSC-CdM + MFN1 siRNA group with respect to iMSC-CdM groupATP5A1ATP5C1ATP5F1ATP5G1ATP5HATP5J2ATP5LCOX4I1COX5BCOX6A2COX6CNDUFA1NDUFA10NDUFA11NDUFA3NDUFA6NDUFA8NDUFAB1NDUFB10NDUFB6NDUFB7NDUFB8NDUFB9NDUFC1NDUFC2NDUFS2NDUFS4NDUFS6NDUFS8NDUFV1SDHCUQCR11UQCRQARRDC3ASB1CYB561D1DNAJBEDN1HSPA1BMitoH1

Paper: PMC8139053
